Gene lists read by software from the paper's tables and supplementary files (Rummagene). Names were converted to human gene symbols, whatever the organism studied; row order is not kept.

Genes (5): SNTG1, SNTG2, SYN1, SYN2, SYN3
Column: 12984_2025_Article_1778.nxml-Table_10-Activation_time_count

Paper: PMC12595761
